Gene lists read by software from the paper's tables and supplementary files (Rummagene). Names were converted to human gene symbols, whatever the organism studied; row order is not kept.

Genes (19): RAC1, THBS1, CD36, MMRN1, ITGB3, RAP2A, CD99, RAC2, MMP9, MYH9, BCAM, TLN1, BSG, RHOA, THBS4, CDC42, ITGA6, TGFBI, ICAM3
Column: 41598_2018_23706_MOESM1_ESM.docx-0-Protein
Caption: the healthy and preeclamptic plasma samples, as evaluated by dynamic light scattering (Suppl. Fig. **1A,B**)  Supplementary information

Paper: PMC5882809
